Paper: PMC5517040 (part 17 of 40)
Gene lists read by software from the paper's tables and supplementary files (Rummagene). Names were converted to human gene symbols, whatever the organism studied; row order is not kept.

Column: pcbi.1005633.s010.xlsx-Table_S8-Unnamed_727
Caption: stage IIIB LUAD in TCGA (Table 1), with 10 sDNBs identified by our method (**S8 Table**)  The genes of sDNB of every sample in stage IIIB for LUAD.(XLSX)  Click here for additional data file
Genes (8): SLC25A10, RINT1, PCDHGA1, LBX2, POU3F4, APLP1, GMPS, ALG8

Column: pcbi.1005633.s010.xlsx-Table_S8-Unnamed_728
Caption: stage IIIB LUAD in TCGA (Table 1), with 10 sDNBs identified by our method (**S8 Table**)  The genes of sDNB of every sample in stage IIIB for LUAD.(XLSX)  Click here for additional data file
Genes (9): SFXN2, SCNN1A, DNPH1, CBX3, TROAP, PSMC2, DONSON, HROB, PSMB2

Column: pcbi.1005633.s010.xlsx-Table_S8-Unnamed_729
Caption: stage IIIB LUAD in TCGA (Table 1), with 10 sDNBs identified by our method (**S8 Table**)  The genes of sDNB of every sample in stage IIIB for LUAD.(XLSX)  Click here for additional data file
Genes (8): QSOX2, KCNN4, RCCD1, ZFAT, NOP58, HAO1, TUBG1, BMP7

Column: pcbi.1005633.s010.xlsx-Table_S8-Unnamed_730
Caption: stage IIIB LUAD in TCGA (Table 1), with 10 sDNBs identified by our method (**S8 Table**)  The genes of sDNB of every sample in stage IIIB for LUAD.(XLSX)  Click here for additional data file
Genes (9): POU3F2, PFN4, POLR1C, SLC35G2, SCN4A, XPR1, TBC1D31, FNDC4, ALDH18A1

Column: pcbi.1005633.s010.xlsx-Table_S8-Unnamed_731
Caption: stage IIIB LUAD in TCGA (Table 1), with 10 sDNBs identified by our method (**S8 Table**)  The genes of sDNB of every sample in stage IIIB for LUAD.(XLSX)  Click here for additional data file
Genes (9): FANCI, HTATIP2, AKR1B1, PTGES, FGL1, PGLYRP4, CDCA4, PLOD2, PSG4

Column: pcbi.1005633.s010.xlsx-Table_S8-Unnamed_732
Caption: stage IIIB LUAD in TCGA (Table 1), with 10 sDNBs identified by our method (**S8 Table**)  The genes of sDNB of every sample in stage IIIB for LUAD.(XLSX)  Click here for additional data file
Genes (7): HSPE1, WFDC2, CASKIN1, KIRREL3, USP46, SCRN1, TBC1D3

Column: pcbi.1005633.s010.xlsx-Table_S8-Unnamed_733
Caption: stage IIIB LUAD in TCGA (Table 1), with 10 sDNBs identified by our method (**S8 Table**)  The genes of sDNB of every sample in stage IIIB for LUAD.(XLSX)  Click here for additional data file
Genes (7): GOLT1A, NME2, SRSF12, SBSN, LYG2, CD24, TKFC

Column: pcbi.1005633.s010.xlsx-Table_S8-Unnamed_734
Caption: stage IIIB LUAD in TCGA (Table 1), with 10 sDNBs identified by our method (**S8 Table**)  The genes of sDNB of every sample in stage IIIB for LUAD.(XLSX)  Click here for additional data file
Genes (7): ITGA2, NT5E, KRTAP5-1, LAD1, CA9, B4GALNT2, WDR46

Column: pcbi.1005633.s010.xlsx-Table_S8-Unnamed_735
Caption: stage IIIB LUAD in TCGA (Table 1), with 10 sDNBs identified by our method (**S8 Table**)  The genes of sDNB of every sample in stage IIIB for LUAD.(XLSX)  Click here for additional data file
Genes (8): VDAC1, C5orf22, CCNE1, RHBDL1, TRAP1, GCLC, RBPJ, MGAT4B

Column: pcbi.1005633.s010.xlsx-Table_S8-Unnamed_736
Caption: stage IIIB LUAD in TCGA (Table 1), with 10 sDNBs identified by our method (**S8 Table**)  The genes of sDNB of every sample in stage IIIB for LUAD.(XLSX)  Click here for additional data file
Genes (7): B4GALT2, SMARCD2, HOXC13, CENPF, TMTC4, EZH2, SPOCK1

Column: pcbi.1005633.s010.xlsx-Table_S8-Unnamed_737
Caption: stage IIIB LUAD in TCGA (Table 1), with 10 sDNBs identified by our method (**S8 Table**)  The genes of sDNB of every sample in stage IIIB for LUAD.(XLSX)  Click here for additional data file
Genes (7): NOL6, CPSF4, TNFRSF18, PCDHA13, SRSF1, LCE3D, CCT5

Column: pcbi.1005633.s010.xlsx-Table_S8-Unnamed_738
Caption: stage IIIB LUAD in TCGA (Table 1), with 10 sDNBs identified by our method (**S8 Table**)  The genes of sDNB of every sample in stage IIIB for LUAD.(XLSX)  Click here for additional data file
Genes (7): DYM, CTPS2, ESYT2, TNFSF11, TNIP2, CTSV, CPE

Column: pcbi.1005633.s010.xlsx-Table_S8-Unnamed_739
Caption: stage IIIB LUAD in TCGA (Table 1), with 10 sDNBs identified by our method (**S8 Table**)  The genes of sDNB of every sample in stage IIIB for LUAD.(XLSX)  Click here for additional data file
Genes (7): SLC35F3, P4HA3, TBL1XR1, PLA2G4A, CELF5, SKA1, NPPB

Column: pcbi.1005633.s010.xlsx-Table_S8-Unnamed_740
Caption: stage IIIB LUAD in TCGA (Table 1), with 10 sDNBs identified by our method (**S8 Table**)  The genes of sDNB of every sample in stage IIIB for LUAD.(XLSX)  Click here for additional data file
Genes (6): COL5A1, CNOT2, POLR3A, ELAVL4, HMGA1, C8B

Column: pcbi.1005633.s010.xlsx-Table_S8-Unnamed_741
Caption: stage IIIB LUAD in TCGA (Table 1), with 10 sDNBs identified by our method (**S8 Table**)  The genes of sDNB of every sample in stage IIIB for LUAD.(XLSX)  Click here for additional data file
Genes (6): VTCN1, GTF2E2, RBBP7, LRRC59, NUP42, PKP3

Column: pcbi.1005633.s010.xlsx-Table_S8-Unnamed_742
Caption: stage IIIB LUAD in TCGA (Table 1), with 10 sDNBs identified by our method (**S8 Table**)  The genes of sDNB of every sample in stage IIIB for LUAD.(XLSX)  Click here for additional data file
Genes (7): TRIP12, CDK1, MELK, PABPC1L, TDRD5, LY6D, SLC25A10

Column: pcbi.1005633.s010.xlsx-Table_S8-Unnamed_743
Caption: stage IIIB LUAD in TCGA (Table 1), with 10 sDNBs identified by our method (**S8 Table**)  The genes of sDNB of every sample in stage IIIB for LUAD.(XLSX)  Click here for additional data file
Genes (7): RETREG3, C1QL1, ESPL1, PSMG3, LMAN1, RHBDF2, POLR2J

Column: pcbi.1005633.s010.xlsx-Table_S8-Unnamed_744
Caption: stage IIIB LUAD in TCGA (Table 1), with 10 sDNBs identified by our method (**S8 Table**)  The genes of sDNB of every sample in stage IIIB for LUAD.(XLSX)  Click here for additional data file
Genes (7): PHOX2A, NAT10, HDGF, SERPINB4, FAM114A1, NUP205, MICOS10

Column: pcbi.1005633.s010.xlsx-Table_S8-Unnamed_745
Caption: stage IIIB LUAD in TCGA (Table 1), with 10 sDNBs identified by our method (**S8 Table**)  The genes of sDNB of every sample in stage IIIB for LUAD.(XLSX)  Click here for additional data file
Genes (7): AIMP2, LOXL1, H2AC12, ETV4, KCNMB3, VPS37D, CDC6

Column: pcbi.1005633.s010.xlsx-Table_S8-Unnamed_746
Caption: stage IIIB LUAD in TCGA (Table 1), with 10 sDNBs identified by our method (**S8 Table**)  The genes of sDNB of every sample in stage IIIB for LUAD.(XLSX)  Click here for additional data file
Genes (7): TBX1, MAGEA6, MCM10, MAPK8, HSPA9, H2AC25, SLC28A2

Column: pcbi.1005633.s010.xlsx-Table_S8-Unnamed_747
Caption: stage IIIB LUAD in TCGA (Table 1), with 10 sDNBs identified by our method (**S8 Table**)  The genes of sDNB of every sample in stage IIIB for LUAD.(XLSX)  Click here for additional data file
Genes (6): EIF3B, MAGEA6, DECR1, DSCC1, GPX2, CENPA

Column: pcbi.1005633.s010.xlsx-Table_S8-Unnamed_748
Caption: stage IIIB LUAD in TCGA (Table 1), with 10 sDNBs identified by our method (**S8 Table**)  The genes of sDNB of every sample in stage IIIB for LUAD.(XLSX)  Click here for additional data file
Genes (7): PAK3, SERPINB5, IFNE, PSMG3, U2AF1L4, PEX1, GOLGA3

Column: pcbi.1005633.s010.xlsx-Table_S8-Unnamed_749
Caption: stage IIIB LUAD in TCGA (Table 1), with 10 sDNBs identified by our method (**S8 Table**)  The genes of sDNB of every sample in stage IIIB for LUAD.(XLSX)  Click here for additional data file
Genes (7): PTCHD1, LAT, RUSF1, CENPE, COL5A2, A1CF, RHOF

Column: pcbi.1005633.s010.xlsx-Table_S8-Unnamed_750
Caption: stage IIIB LUAD in TCGA (Table 1), with 10 sDNBs identified by our method (**S8 Table**)  The genes of sDNB of every sample in stage IIIB for LUAD.(XLSX)  Click here for additional data file
Genes (7): RBBP7, POLR1G, KRT83, GCSH, MSI1, CRYBA2, TOP2A

Column: pcbi.1005633.s010.xlsx-Table_S8-Unnamed_751
Caption: stage IIIB LUAD in TCGA (Table 1), with 10 sDNBs identified by our method (**S8 Table**)  The genes of sDNB of every sample in stage IIIB for LUAD.(XLSX)  Click here for additional data file
Genes (7): NUCB2, CPTP, PDHX, GOLM1, SP8, MEST, NKX3-2

Column: pcbi.1005633.s010.xlsx-Table_S8-Unnamed_752
Caption: stage IIIB LUAD in TCGA (Table 1), with 10 sDNBs identified by our method (**S8 Table**)  The genes of sDNB of every sample in stage IIIB for LUAD.(XLSX)  Click here for additional data file
Genes (7): TCERG1, ETV4, SLC16A7, B3GNT6, MAGEA8, ARSL, PPIB

Column: pcbi.1005633.s010.xlsx-Table_S8-Unnamed_753
Caption: stage IIIB LUAD in TCGA (Table 1), with 10 sDNBs identified by our method (**S8 Table**)  The genes of sDNB of every sample in stage IIIB for LUAD.(XLSX)  Click here for additional data file
Genes (6): ARSL, PDCL3, CYP2D7, PRAME, GET4, ALDOA

Column: pcbi.1005633.s010.xlsx-Table_S8-Unnamed_754
Caption: stage IIIB LUAD in TCGA (Table 1), with 10 sDNBs identified by our method (**S8 Table**)  The genes of sDNB of every sample in stage IIIB for LUAD.(XLSX)  Click here for additional data file
Genes (6): RASAL1, SRMS, ALDH1B1, STT3A, DPP10, GPC1

Column: pcbi.1005633.s010.xlsx-Table_S8-Unnamed_755
Caption: stage IIIB LUAD in TCGA (Table 1), with 10 sDNBs identified by our method (**S8 Table**)  The genes of sDNB of every sample in stage IIIB for LUAD.(XLSX)  Click here for additional data file
Genes (7): HOXD1, MCM10, FGF2, MRPS17, SUCO, CLDN14, S100A7A

Column: pcbi.1005633.s010.xlsx-Table_S8-Unnamed_756
Caption: stage IIIB LUAD in TCGA (Table 1), with 10 sDNBs identified by our method (**S8 Table**)  The genes of sDNB of every sample in stage IIIB for LUAD.(XLSX)  Click here for additional data file
Genes (7): CWC27, UPK3A, ARHGEF16, FOXI3, EBNA1BP2, YARS2, PLAU

Column: pcbi.1005633.s010.xlsx-Table_S8-Unnamed_757
Caption: stage IIIB LUAD in TCGA (Table 1), with 10 sDNBs identified by our method (**S8 Table**)  The genes of sDNB of every sample in stage IIIB for LUAD.(XLSX)  Click here for additional data file
Genes (7): SLURP1, SUPT16H, NAA25, NUF2, SPAG5, SF3B4, COL4A6

Column: pcbi.1005633.s010.xlsx-Table_S8-Unnamed_758
Caption: stage IIIB LUAD in TCGA (Table 1), with 10 sDNBs identified by our method (**S8 Table**)  The genes of sDNB of every sample in stage IIIB for LUAD.(XLSX)  Click here for additional data file
Genes (7): NONO, ATP1B3, PLK1, EXO1, CYP24A1, CCNE1, ALDH18A1

Column: pcbi.1005633.s010.xlsx-Table_S8-Unnamed_759
Caption: stage IIIB LUAD in TCGA (Table 1), with 10 sDNBs identified by our method (**S8 Table**)  The genes of sDNB of every sample in stage IIIB for LUAD.(XLSX)  Click here for additional data file
Genes (6): PARPBP, PPP1R14B, SNRPF, ACOT12, OTUB2, HSP90B1

Column: pcbi.1005633.s010.xlsx-Table_S8-Unnamed_760
Caption: stage IIIB LUAD in TCGA (Table 1), with 10 sDNBs identified by our method (**S8 Table**)  The genes of sDNB of every sample in stage IIIB for LUAD.(XLSX)  Click here for additional data file
Genes (7): ACKR3, UBE2T, TMEM132E, SLC29A4, NAPB, IL4I1, RAB22A

Column: pcbi.1005633.s010.xlsx-Table_S8-Unnamed_761
Caption: stage IIIB LUAD in TCGA (Table 1), with 10 sDNBs identified by our method (**S8 Table**)  The genes of sDNB of every sample in stage IIIB for LUAD.(XLSX)  Click here for additional data file
Genes (6): OPLAH, HSPD1, IGF1R, HROB, SCUBE3, ZNF689

Column: pcbi.1005633.s010.xlsx-Table_S8-Unnamed_762
Caption: stage IIIB LUAD in TCGA (Table 1), with 10 sDNBs identified by our method (**S8 Table**)  The genes of sDNB of every sample in stage IIIB for LUAD.(XLSX)  Click here for additional data file
Genes (7): CDK1, PDAP1, CAVIN3, GALNT6, MINPP1, MSI1, CBLC

Column: pcbi.1005633.s010.xlsx-Table_S8-Unnamed_763
Caption: stage IIIB LUAD in TCGA (Table 1), with 10 sDNBs identified by our method (**S8 Table**)  The genes of sDNB of every sample in stage IIIB for LUAD.(XLSX)  Click here for additional data file
Genes (7): TRIM45, NOLC1, TUBB2A, ENO1, OIP5, LDHA, CBX1

Column: pcbi.1005633.s010.xlsx-Table_S8-Unnamed_764
Caption: stage IIIB LUAD in TCGA (Table 1), with 10 sDNBs identified by our method (**S8 Table**)  The genes of sDNB of every sample in stage IIIB for LUAD.(XLSX)  Click here for additional data file
Genes (7): HUS1, HECW1, ITGA11, ZC3HAV1L, FRMD5, PLXNB3, CASP8

Column: pcbi.1005633.s010.xlsx-Table_S8-Unnamed_765
Caption: stage IIIB LUAD in TCGA (Table 1), with 10 sDNBs identified by our method (**S8 Table**)  The genes of sDNB of every sample in stage IIIB for LUAD.(XLSX)  Click here for additional data file
Genes (7): PDK1, GAP43, ZBTB18, ORC6, KIF14, ANKRD7, MZT2B

Column: pcbi.1005633.s010.xlsx-Table_S8-Unnamed_766
Caption: stage IIIB LUAD in TCGA (Table 1), with 10 sDNBs identified by our method (**S8 Table**)  The genes of sDNB of every sample in stage IIIB for LUAD.(XLSX)  Click here for additional data file
Genes (7): BET1, UTP25, PTGES, GPC5, PPTC7, NXPH1, POLQ

Column: pcbi.1005633.s010.xlsx-Table_S8-Unnamed_767
Caption: stage IIIB LUAD in TCGA (Table 1), with 10 sDNBs identified by our method (**S8 Table**)  The genes of sDNB of every sample in stage IIIB for LUAD.(XLSX)  Click here for additional data file
Genes (5): BPIFB4, NUP85, NDC1, C1orf226, PPP2R2C

Column: pcbi.1005633.s010.xlsx-Table_S8-Unnamed_768
Caption: stage IIIB LUAD in TCGA (Table 1), with 10 sDNBs identified by our method (**S8 Table**)  The genes of sDNB of every sample in stage IIIB for LUAD.(XLSX)  Click here for additional data file
Genes (7): PGM2L1, BAK1, IL31RA, ATAD3A, KHDRBS1, MBOAT1, HSPA5

Column: pcbi.1005633.s010.xlsx-Table_S8-Unnamed_769
Caption: stage IIIB LUAD in TCGA (Table 1), with 10 sDNBs identified by our method (**S8 Table**)  The genes of sDNB of every sample in stage IIIB for LUAD.(XLSX)  Click here for additional data file
Genes (6): P4HB, PCBP2, RMI2, IGF2BP3, CPNE1, ZNF239

Column: pcbi.1005633.s010.xlsx-Table_S8-Unnamed_770
Caption: stage IIIB LUAD in TCGA (Table 1), with 10 sDNBs identified by our method (**S8 Table**)  The genes of sDNB of every sample in stage IIIB for LUAD.(XLSX)  Click here for additional data file
Genes (7): RBMX2, TEDC2, SGO1, CCL1, CORO2A, NGEF, HTRA3

Column: pcbi.1005633.s010.xlsx-Table_S8-Unnamed_771
Caption: stage IIIB LUAD in TCGA (Table 1), with 10 sDNBs identified by our method (**S8 Table**)  The genes of sDNB of every sample in stage IIIB for LUAD.(XLSX)  Click here for additional data file
Genes (6): GTSE1, MSANTD2, HMG20B, STX1A, PDE3A, ENTPD2

Column: pcbi.1005633.s010.xlsx-Table_S8-Unnamed_772
Caption: stage IIIB LUAD in TCGA (Table 1), with 10 sDNBs identified by our method (**S8 Table**)  The genes of sDNB of every sample in stage IIIB for LUAD.(XLSX)  Click here for additional data file
Genes (6): CSMD1, PLAT, SLC25A39, NFYA, MAGED4B, SMCHD1

Column: pcbi.1005633.s010.xlsx-Table_S8-Unnamed_773
Caption: stage IIIB LUAD in TCGA (Table 1), with 10 sDNBs identified by our method (**S8 Table**)  The genes of sDNB of every sample in stage IIIB for LUAD.(XLSX)  Click here for additional data file
Genes (7): UGT8, FKBP3, TBL1X, ZMYND19, KIF18B, CHEK1, PGAM1

Column: pcbi.1005633.s010.xlsx-Table_S8-Unnamed_774
Caption: stage IIIB LUAD in TCGA (Table 1), with 10 sDNBs identified by our method (**S8 Table**)  The genes of sDNB of every sample in stage IIIB for LUAD.(XLSX)  Click here for additional data file
Genes (6): BEND6, PSME3, SLC7A2, MTMR4, POP7, GTF2H1

Column: pcbi.1005633.s010.xlsx-Table_S8-Unnamed_775
Caption: stage IIIB LUAD in TCGA (Table 1), with 10 sDNBs identified by our method (**S8 Table**)  The genes of sDNB of every sample in stage IIIB for LUAD.(XLSX)  Click here for additional data file
Genes (6): RIDA, SBK2, CLGN, CCNE2, NOLC1, DRP2

Column: pcbi.1005633.s010.xlsx-Table_S8-Unnamed_776
Caption: stage IIIB LUAD in TCGA (Table 1), with 10 sDNBs identified by our method (**S8 Table**)  The genes of sDNB of every sample in stage IIIB for LUAD.(XLSX)  Click here for additional data file
Genes (6): BARX2, FBXO5, PBK, PRPF3, CHTF18, VPS37D

Column: pcbi.1005633.s010.xlsx-Table_S8-Unnamed_777
Caption: stage IIIB LUAD in TCGA (Table 1), with 10 sDNBs identified by our method (**S8 Table**)  The genes of sDNB of every sample in stage IIIB for LUAD.(XLSX)  Click here for additional data file
Genes (6): MAGEA12, TBX6, TBC1D22B, CENPF, CENPA, GORASP2

Column: pcbi.1005633.s010.xlsx-Table_S8-Unnamed_778
Caption: stage IIIB LUAD in TCGA (Table 1), with 10 sDNBs identified by our method (**S8 Table**)  The genes of sDNB of every sample in stage IIIB for LUAD.(XLSX)  Click here for additional data file
Genes (7): UGT2B10, PODNL1, NKPD1, GSDMB, MRPL52, DHX37, PLXNB3

Column: pcbi.1005633.s010.xlsx-Table_S8-Unnamed_779
Caption: stage IIIB LUAD in TCGA (Table 1), with 10 sDNBs identified by our method (**S8 Table**)  The genes of sDNB of every sample in stage IIIB for LUAD.(XLSX)  Click here for additional data file
Genes (7): MECOM, KPNA2, QPCT, YTHDF1, ARMC10, PWP1, XKR9

Column: pcbi.1005633.s010.xlsx-Table_S8-Unnamed_780
Caption: stage IIIB LUAD in TCGA (Table 1), with 10 sDNBs identified by our method (**S8 Table**)  The genes of sDNB of every sample in stage IIIB for LUAD.(XLSX)  Click here for additional data file
Genes (7): TLL2, MAST1, TICRR, DGAT2, SCNN1D, TMEM74, POLR3G

Column: pcbi.1005633.s010.xlsx-Table_S8-Unnamed_781
Caption: stage IIIB LUAD in TCGA (Table 1), with 10 sDNBs identified by our method (**S8 Table**)  The genes of sDNB of every sample in stage IIIB for LUAD.(XLSX)  Click here for additional data file
Genes (7): NR2E1, OVGP1, PHETA2, CKAP4, ARHGEF4, PKP3, TFF1

Column: pcbi.1005633.s010.xlsx-Table_S8-Unnamed_782
Caption: stage IIIB LUAD in TCGA (Table 1), with 10 sDNBs identified by our method (**S8 Table**)  The genes of sDNB of every sample in stage IIIB for LUAD.(XLSX)  Click here for additional data file
Genes (7): MAD2L1, ATAD5, C1orf159, RCN1, HEATR1, SEC23IP, MRPS30

Column: pcbi.1005633.s010.xlsx-Table_S8-Unnamed_783
Caption: stage IIIB LUAD in TCGA (Table 1), with 10 sDNBs identified by our method (**S8 Table**)  The genes of sDNB of every sample in stage IIIB for LUAD.(XLSX)  Click here for additional data file
Genes (6): FFAR2, H3C4, SLC39A10, TIMELESS, B3GALT6, MANEAL

Column: pcbi.1005633.s010.xlsx-Table_S8-Unnamed_784
Caption: stage IIIB LUAD in TCGA (Table 1), with 10 sDNBs identified by our method (**S8 Table**)  The genes of sDNB of every sample in stage IIIB for LUAD.(XLSX)  Click here for additional data file
Genes (7): PCDHB11, SEC11C, SASS6, CCT5, KARS1, CLMB, PHKA1

Column: pcbi.1005633.s010.xlsx-Table_S8-Unnamed_785
Caption: stage IIIB LUAD in TCGA (Table 1), with 10 sDNBs identified by our method (**S8 Table**)  The genes of sDNB of every sample in stage IIIB for LUAD.(XLSX)  Click here for additional data file
Genes (7): SRRM3, AGR2, PDE3A, AVPR1B, KCNF1, MARK1, TTYH1

Column: pcbi.1005633.s010.xlsx-Table_S8-Unnamed_786
Caption: stage IIIB LUAD in TCGA (Table 1), with 10 sDNBs identified by our method (**S8 Table**)  The genes of sDNB of every sample in stage IIIB for LUAD.(XLSX)  Click here for additional data file
Genes (7): ZNF569, NAT9, CENPA, RDM1, GMPPA, KIF11, AGMO

Column: pcbi.1005633.s010.xlsx-Table_S8-Unnamed_787
Caption: stage IIIB LUAD in TCGA (Table 1), with 10 sDNBs identified by our method (**S8 Table**)  The genes of sDNB of every sample in stage IIIB for LUAD.(XLSX)  Click here for additional data file
Genes (6): AMMECR1, PA2G4, ITPKA, UBE2V2, NDUFS2, CRACR2A

Column: pcbi.1005633.s010.xlsx-Table_S8-Unnamed_788
Caption: stage IIIB LUAD in TCGA (Table 1), with 10 sDNBs identified by our method (**S8 Table**)  The genes of sDNB of every sample in stage IIIB for LUAD.(XLSX)  Click here for additional data file
Genes (7): PODXL2, SACK1E, E2F7, DEPDC1B, PIP4K2C, TMEM263, KRT8

Column: pcbi.1005633.s010.xlsx-Table_S8-Unnamed_789
Caption: stage IIIB LUAD in TCGA (Table 1), with 10 sDNBs identified by our method (**S8 Table**)  The genes of sDNB of every sample in stage IIIB for LUAD.(XLSX)  Click here for additional data file
Genes (6): OLA1, ERC1, GABRE, WARS2, CPT1B, PKP1

Column: pcbi.1005633.s010.xlsx-Table_S8-Unnamed_790
Caption: stage IIIB LUAD in TCGA (Table 1), with 10 sDNBs identified by our method (**S8 Table**)  The genes of sDNB of every sample in stage IIIB for LUAD.(XLSX)  Click here for additional data file
Genes (6): TACC3, PTCD1, DDX55, CCT5, CDC25C, F7

Column: pcbi.1005633.s010.xlsx-Table_S8-Unnamed_791
Caption: stage IIIB LUAD in TCGA (Table 1), with 10 sDNBs identified by our method (**S8 Table**)  The genes of sDNB of every sample in stage IIIB for LUAD.(XLSX)  Click here for additional data file
Genes (7): ORC1, CAPZA3, SIGMAR1, GAL, RBBP8NL, HOXA10, RELN

Column: pcbi.1005633.s010.xlsx-Table_S8-Unnamed_792
Caption: stage IIIB LUAD in TCGA (Table 1), with 10 sDNBs identified by our method (**S8 Table**)  The genes of sDNB of every sample in stage IIIB for LUAD.(XLSX)  Click here for additional data file
Genes (6): IL17C, CYP4F3, PKP2, SP8, CRHR1, WFDC2

Column: pcbi.1005633.s010.xlsx-Table_S8-Unnamed_793
Caption: stage IIIB LUAD in TCGA (Table 1), with 10 sDNBs identified by our method (**S8 Table**)  The genes of sDNB of every sample in stage IIIB for LUAD.(XLSX)  Click here for additional data file
Genes (7): KCTD8, SYT1, CDK5RAP1, C10orf88, TARS1, KIF20A, PTGR1

Column: pcbi.1005633.s010.xlsx-Table_S8-Unnamed_794
Caption: stage IIIB LUAD in TCGA (Table 1), with 10 sDNBs identified by our method (**S8 Table**)  The genes of sDNB of every sample in stage IIIB for LUAD.(XLSX)  Click here for additional data file
Genes (7): FERMT1, KCNJ12, OVOL1, CNGA3, NPAS3, COX6B2, CKAP2L

Column: pcbi.1005633.s010.xlsx-Table_S8-Unnamed_795
Caption: stage IIIB LUAD in TCGA (Table 1), with 10 sDNBs identified by our method (**S8 Table**)  The genes of sDNB of every sample in stage IIIB for LUAD.(XLSX)  Click here for additional data file
Genes (7): ZNF300, YME1L1, PRKAA2, PMCH, UBE2T, MRPS35, ATP8B3

Column: pcbi.1005633.s010.xlsx-Table_S8-Unnamed_796
Caption: stage IIIB LUAD in TCGA (Table 1), with 10 sDNBs identified by our method (**S8 Table**)  The genes of sDNB of every sample in stage IIIB for LUAD.(XLSX)  Click here for additional data file
Genes (7): ABCA12, FSCN1, MARK2, TLCD1, TFAP2A, NUP210L, MFSD2B

Column: pcbi.1005633.s010.xlsx-Table_S8-Unnamed_797
Caption: stage IIIB LUAD in TCGA (Table 1), with 10 sDNBs identified by our method (**S8 Table**)  The genes of sDNB of every sample in stage IIIB for LUAD.(XLSX)  Click here for additional data file
Genes (7): HOXC13, TGM5, NR2E1, PARPBP, SEC13, IPO5, KIF3C

Column: pcbi.1005633.s010.xlsx-Table_S8-Unnamed_798
Caption: stage IIIB LUAD in TCGA (Table 1), with 10 sDNBs identified by our method (**S8 Table**)  The genes of sDNB of every sample in stage IIIB for LUAD.(XLSX)  Click here for additional data file
Genes (7): POLD1, BMP8A, OSBPL3, POU5F1, THBS2, SLC29A4, CDK1

Column: pcbi.1005633.s010.xlsx-Table_S8-Unnamed_799
Caption: stage IIIB LUAD in TCGA (Table 1), with 10 sDNBs identified by our method (**S8 Table**)  The genes of sDNB of every sample in stage IIIB for LUAD.(XLSX)  Click here for additional data file
Genes (7): TEX35, VGF, DNMT3A, TIMCC, GADD45GIP1, WIPI2, MGAT4B

Column: pcbi.1005633.s010.xlsx-Table_S8-Unnamed_800
Caption: stage IIIB LUAD in TCGA (Table 1), with 10 sDNBs identified by our method (**S8 Table**)  The genes of sDNB of every sample in stage IIIB for LUAD.(XLSX)  Click here for additional data file
Genes (7): UNC5D, WIPI2, COL28A1, FGL1, DSN1, AGFG2, AP1S1

Column: pcbi.1005633.s010.xlsx-Table_S8-Unnamed_801
Caption: stage IIIB LUAD in TCGA (Table 1), with 10 sDNBs identified by our method (**S8 Table**)  The genes of sDNB of every sample in stage IIIB for LUAD.(XLSX)  Click here for additional data file
Genes (7): RHBDL1, CBARP, FIRRM, LINGO1, ZRANB3, CYP2R1, CCDC14

Column: pcbi.1005633.s010.xlsx-Table_S8-Unnamed_802
Caption: stage IIIB LUAD in TCGA (Table 1), with 10 sDNBs identified by our method (**S8 Table**)  The genes of sDNB of every sample in stage IIIB for LUAD.(XLSX)  Click here for additional data file
Genes (7): CILP, ZNF117, SIM1, CKAP4, KPNA2, RASGEF1A, TK1

Column: pcbi.1005633.s010.xlsx-Table_S8-Unnamed_803
Caption: stage IIIB LUAD in TCGA (Table 1), with 10 sDNBs identified by our method (**S8 Table**)  The genes of sDNB of every sample in stage IIIB for LUAD.(XLSX)  Click here for additional data file
Genes (7): GAL, CHORDC1, KRT17, ZWILCH, PRIM1, TNFRSF21, NCBP1

Column: pcbi.1005633.s010.xlsx-Table_S8-Unnamed_804
Caption: stage IIIB LUAD in TCGA (Table 1), with 10 sDNBs identified by our method (**S8 Table**)  The genes of sDNB of every sample in stage IIIB for LUAD.(XLSX)  Click here for additional data file
Genes (7): RUMY2, SP8, SRD5A3, PTHLH, MSANTD2, IGFBP1, SUDS3

Column: pcbi.1005633.s010.xlsx-Table_S8-Unnamed_805
Caption: stage IIIB LUAD in TCGA (Table 1), with 10 sDNBs identified by our method (**S8 Table**)  The genes of sDNB of every sample in stage IIIB for LUAD.(XLSX)  Click here for additional data file
Genes (7): KCNG2, TIMM8A, RNF216, TUBA4A, MYH7, GNG13, KDELR3

Column: pcbi.1005633.s010.xlsx-Table_S8-Unnamed_806
Caption: stage IIIB LUAD in TCGA (Table 1), with 10 sDNBs identified by our method (**S8 Table**)  The genes of sDNB of every sample in stage IIIB for LUAD.(XLSX)  Click here for additional data file
Genes (7): SLC2A7, RAX, LYPD6B, IRF7, KIF14, TOP6BL, TMED3

Column: pcbi.1005633.s010.xlsx-Table_S8-Unnamed_807
Caption: stage IIIB LUAD in TCGA (Table 1), with 10 sDNBs identified by our method (**S8 Table**)  The genes of sDNB of every sample in stage IIIB for LUAD.(XLSX)  Click here for additional data file
Genes (5): SEC31A, MCM10, FANCL, LYPD1, ZNF12

Column: pcbi.1005633.s010.xlsx-Table_S8-Unnamed_808
Caption: stage IIIB LUAD in TCGA (Table 1), with 10 sDNBs identified by our method (**S8 Table**)  The genes of sDNB of every sample in stage IIIB for LUAD.(XLSX)  Click here for additional data file
Genes (7): PPAT, POLR3E, GC, MST1R, DNAJC12, CDC25C, ARFGAP1

Column: pcbi.1005633.s010.xlsx-Table_S8-Unnamed_809
Caption: stage IIIB LUAD in TCGA (Table 1), with 10 sDNBs identified by our method (**S8 Table**)  The genes of sDNB of every sample in stage IIIB for LUAD.(XLSX)  Click here for additional data file
Genes (7): PLAC1, PPAT, GRHL2, GOLT1B, POU4F1, ERLIN1, DCAF4L1

Column: pcbi.1005633.s010.xlsx-Table_S8-Unnamed_810
Caption: stage IIIB LUAD in TCGA (Table 1), with 10 sDNBs identified by our method (**S8 Table**)  The genes of sDNB of every sample in stage IIIB for LUAD.(XLSX)  Click here for additional data file
Genes (7): CPNE4, SLC28A1, KIF2C, FOXK2, ZWINT, CAPRIN1, NETO1

Column: pcbi.1005633.s010.xlsx-Table_S8-Unnamed_811
Caption: stage IIIB LUAD in TCGA (Table 1), with 10 sDNBs identified by our method (**S8 Table**)  The genes of sDNB of every sample in stage IIIB for LUAD.(XLSX)  Click here for additional data file
Genes (5): FOXE1, NCS1, CDK5R2, ACVR1B, ADM2

Column: pcbi.1005633.s010.xlsx-Table_S8-Unnamed_812
Caption: stage IIIB LUAD in TCGA (Table 1), with 10 sDNBs identified by our method (**S8 Table**)  The genes of sDNB of every sample in stage IIIB for LUAD.(XLSX)  Click here for additional data file
Genes (5): ZGLP1, MGAT5B, GRIN2D, SLC39A1, TTLL12

Column: pcbi.1005633.s010.xlsx-Table_S8-Unnamed_813
Caption: stage IIIB LUAD in TCGA (Table 1), with 10 sDNBs identified by our method (**S8 Table**)  The genes of sDNB of every sample in stage IIIB for LUAD.(XLSX)  Click here for additional data file
Genes (5): CHGB, ZNF10, GOLM1, CCT8, H2BC9

Column: pcbi.1005633.s010.xlsx-Table_S8-Unnamed_814
Caption: stage IIIB LUAD in TCGA (Table 1), with 10 sDNBs identified by our method (**S8 Table**)  The genes of sDNB of every sample in stage IIIB for LUAD.(XLSX)  Click here for additional data file
Genes (7): A2ML1, SLC35F2, MINAR1, CEP55, P4HB, CRELD2, HMMR

Column: pcbi.1005633.s010.xlsx-Table_S8-Unnamed_815
Caption: stage IIIB LUAD in TCGA (Table 1), with 10 sDNBs identified by our method (**S8 Table**)  The genes of sDNB of every sample in stage IIIB for LUAD.(XLSX)  Click here for additional data file
Genes (7): HSPD1, LDOC1, SLC29A2, CCNP, GPN2, CANT1, RPN2

Column: pcbi.1005633.s010.xlsx-Table_S8-Unnamed_816
Caption: stage IIIB LUAD in TCGA (Table 1), with 10 sDNBs identified by our method (**S8 Table**)  The genes of sDNB of every sample in stage IIIB for LUAD.(XLSX)  Click here for additional data file
Genes (6): NXPH4, FERMT1, PTCHD3, HTR1D, BCAS1, SAA2

Column: pcbi.1005633.s010.xlsx-Table_S8-Unnamed_817
Caption: stage IIIB LUAD in TCGA (Table 1), with 10 sDNBs identified by our method (**S8 Table**)  The genes of sDNB of every sample in stage IIIB for LUAD.(XLSX)  Click here for additional data file
Genes (6): TK1, NELFA, AGO2, CAPN13, CDCA8, PKD1L2

Column: pcbi.1005633.s010.xlsx-Table_S8-Unnamed_818
Caption: stage IIIB LUAD in TCGA (Table 1), with 10 sDNBs identified by our method (**S8 Table**)  The genes of sDNB of every sample in stage IIIB for LUAD.(XLSX)  Click here for additional data file
Genes (7): IDO2, PIM2, ZMYND19, FRMD5, KCND2, STRAP, PA2G4
